Paper: PMC7462931
Gene lists read by software from the paper's tables and supplementary files (Rummagene). Names were converted to human gene symbols, whatever the organism studied; row order is not kept.

Column: 424_2020_Article_2441.nxml--Transporter
Caption: containing GLUT-type facilitated diffusion transporters and the SLC5 family containing SGLT-type Na+-d-glucose cotransporters (Table **1**)  Apparent Km values [mM] of trans-zero d-glucose uptake by human glucose transporters that are expressed in brainGLUT1GLUT2GLUT3GLUT4GLUT5GLUT6GLUT8SGLT1SGLT2
Genes (8): SLC2A1 SLC2A6 SLC2A3 SLC2A2 SLC2A4 SLC5A1 SLC2A5 SLC5A2
